Source: Rummagene, which extracts columns of genes from supplementary tables. Genes are given as human symbols even where the study used another organism, and not in the table's order.

Genes (6): IL1B IL10 MRC1 CCL2 GAPDH IL6
Column: ECAM2019-5657035.nxml--Gene

Paper: PMC6594319
